Gene lists read by software from the paper's tables and supplementary files (Rummagene). Names were converted to human gene symbols, whatever the organism studied; row order is not kept.

Genes (112): FCGR2B, IL6ST, REG1A, CD81, FPR1, CCL20, IL33, EDNRB, PDGFA, PLXNC1, CCL4, NDRG1, IL1RN, SEMA4F, BMP7, IL1B, BMP8A, PI3, TPM2, CSF1R, PTGDR, NR1I2, NOX4, KLKB1, TMSB10, OLR1, PGLYRP1, SERPINA3, VIPR1, GHR, AZGP1, NR4A3, S100A8, CD14, INHBA, PSMD4, DUOX2, TNFRSF9, IL18R1, EDN3, CCL23, S100P, GCGR, RBP4, SPP1, IL11, IL10, IL6, MMP9, BLNK, PTGFR, BMP8B, IL2RB, SEMA6D, MASP1, STC1, GBP2, NR6A1, SOCS3, FOS, HGF, IL13RA2, DKK1, PTGS2, SEMA3F, KIR2DL1, SRC, PLXNA3, TLR4, CAT, SAA1, MICB, ARG2, S100A12, PGC, ADM, HMOX1, CCL2, CCR1, C5AR1, LCN2, CD4, GLP1R, TEK, PDGFRA, PGF, IL33R, BIRC5, NR3C2, CRABP1, CMTM6, CXCL2, LCN1, LGR5, SEMA3G, NRG1, IL1RAP, SORT1, CD1D, RFX5, CSF3, PLXNA1, S100A6, ROBO1, MMP12, AVPR1A, DUOX1, PTHLH, NR4A1, NR4A2, SEMA7A, CXCL12
Column: pone.0267358.s005.docx-0-Gene; pone.0267358.s006.docx-0-Gene
Caption: groups, 112 common DEGs among HCC, IBD and IMGs have been detected (Fig 2; **S1 Table**)  Differential gene expression analysis of 112 common DEGs in the TCGA-LIHC dataset.(DOCX)  Click here for additional data file

Genes (31): JUN, HNF4A, MAX, CEBPB, HNF1B, POU2F2, SREBF1, CXCL2, FOS, SRF, SRC, NR3C1, PDX1, HINFP, MMP9, MEF2A, SPP1, GATA2, FOXC1, HOXA5, TP53, E2F6, NFIC, USF1, USF2, FOXL1, RUNX2, NFKB1, ZNF354C, YY1, STAT1
Column: pone.0267358.s008.docx-0-Label
Caption: networks revealed six TFs namely FOXC1, FOXL1, GATA2, YY1, ZNF354C and TP53 (Fig 8A; **S4 Table**)  Gene-transcription factor interaction network.(DOCX)  Click here for additional data file

Genes (20): CCL4, IL1B, CCL2, HGF, MMP9, IL6, CCL20, TLR4, PTGS2, CXCL12, CSF1R, IL10, LCN2, SAA1, CCR1, FOS, CXCL2, SPP1, CSF3, SRC
Column: pone.0267358.s007.docx-0-Symbol
Caption: hub genes (CXCL2, MMP9, SPP1 and SRC) as prognostic makers of HCC (Fig 5; **S3 Table**)  The association of the top 20 hub genes and overall survival in the TCGA_LIHC dataset.(DOCX)  Click here for additional data file

Paper: PMC9032416
